Paper: PMC8084191
Gene lists read by software from the paper's tables and supplementary files (Rummagene). Names were converted to human gene symbols, whatever the organism studied; row order is not kept.

Column: pone.0250239.s001.xlsx-ubiquitin_ligase_genes-Gene
Caption: obtained ubiquitination-related genes (URGs), including 929 ubiquitin ligase genes and 95 deubiquitination enzyme genes (**S1 Table**)  Curated ubiquitination-related genes lists.(XLSX)  Click here for additional data file
Genes (928): AAMP ABTB1 ABTB2 ABTB3 AHCTF1 AHI1 AHR AIRE AMBRA1 AMFR ANAPC1 ANAPC10 ANAPC11 ANAPC13 ANAPC2 ANAPC4 ANAPC5 ANAPC7 APAF1 APC2 AREL1 ARIH1 ARIH2 ARK2C ARNT ARPC1A ARPC1B ASB1 ASB11 ASB12 ASB14 ASB15 ASB2 ASB3 ASB4 ASB6 ASB7 ASB8 ASB9 ATG16L1 ATG16L2 ATG5 ATG7 AURKA BACH1 BACH2 BARD1 BAZ1A BAZ1B BCL6 BCL6B BFAR BIRC2 BIRC3 BIRC6 BIRC7 BMI1 BOP1 BPTF BRAP BRCA1 BRWD1 BRWD3 BTBD1 BTBD18 BTBD19 BTBD2 BTBD3 BTBD6 BTBD7 BTBD8 BTBD9 BTRC BUB3 C10orf90 C17orf78 CADPS2 CAP1 CAPS2 CBL CBLB CBLC CBLL1 CBLL2 CBX4 CCIN CCNB1IP1 CCNF CDC16 CDC20 CDC20B CDC23 CDC26 CDC27 CDC34 CDC40 CDCA3 CDH1 CFAP251 CFAP52 CHAF1B CHD3 CHD4 CHD5 CHFR CIAO1 CISH CNOT4 COP1 COPA COPB2 CORO1A CORO1B CORO1C CORO2A CORO2B CORO6 CORO7 CRBN CREBBP CSTF1 CUL1 CUL2 CUL3 CUL4A CUL4B CUL5 CUL7 CUL9 DAW1 DCAF1 DCAF10 DCAF11 DCAF12 DCAF12L1 DCAF12L2 DCAF13 DCAF15 DCAF16 DCAF17 DCAF4 DCAF4L2 DCAF5 DCAF6 DCAF7 DCAF8 DCAF8L1 DCAF8L2 DCUN1D1 DCUN1D2 DCUN1D3 DCUN1D5 DDB1 DDB2 DENND3 DIDO1 DLG4 DMWD DMXL1 DMXL2 DNAAF10 DNAI1 DNAI2 DNAI3 DNAI4 DPF1 DPF2 DPF3 DPH7 DTL DTX1 DTX2 DTX3 DTX3L DTX4 DYNC1I1 DYNC1I2 DYNC2I1 DYNC2I2 DZIP3 E4F1 EED EFCAB8 EIF3I EIPR1 ELOA ELOB ELOC ELP2 EML1 EML2 EML3 EML4 EML5 EML6 ENC1 EP300 ERCC8 FANCL FBH1 FBXL12 FBXL14 FBXL15 FBXL17 FBXL19 FBXL2 FBXL20 FBXL3 FBXL4 FBXL5 FBXL6 FBXL7 FBXL8 FBXO10 FBXO11 FBXO15 FBXO17 FBXO2 FBXO22 FBXO25 FBXO27 FBXO28 FBXO3 FBXO30 FBXO31 FBXO32 FBXO33 FBXO4 FBXO40 FBXO42 FBXO44 FBXO45 FBXO48 FBXO6 FBXO7 FBXO8 FBXO9 FBXW10 FBXW10B FBXW11 FBXW2 FBXW4 FBXW5 FBXW7 FBXW8 FBXW9 FEM1B FEM1C FUS FYCO1 FZR1 G2E3 GAN GEMIN5 GNB1 GNB1L GNB2 GNB3 GNB4 GNB5 GRWD1 GTF2H2C GTF3C1 GTF3C2 GZF1 HACE1 HECTD1 HECTD2 HECTD3 HECTD4 HECW1 HECW2 HERC1 HERC2 HERC3 HERC4 HERC5 HERC6 HIC1 HIC2 HIRA HLTF HOXB4 HUWE1 IBTK IFT122 IFT172 IFT80 ING1 ING2 ING3 ING4 ING5 INTS12 IRF2BP1 IRF2BPL ITCH IVNS1ABP JADE1 JADE2 KAT2B KAT6A KATNB1 KBTBD12 KBTBD13 KBTBD2 KBTBD3 KBTBD4 KBTBD6 KBTBD7 KBTBD8 KCMF1 KCTD10 KCTD11 KCTD13 KCTD17 KCTD2 KCTD21 KCTD3 KCTD5 KCTD6 KCTD9 KDM2A KDM2B KDM5A KDM5B KDM5C KDM5D KDM7A KEAP1 KIF21A KIF21B KLHL1 KLHL10 KLHL11 KLHL12 KLHL13 KLHL14 KLHL15 KLHL17 KLHL18 KLHL2 KLHL20 KLHL21 KLHL22 KLHL23 KLHL24 KLHL25 KLHL26 KLHL27 KLHL28 KLHL29 KLHL3 KLHL30 KLHL31 KLHL32 KLHL34 KLHL35 KLHL36 KLHL38 KLHL4 KLHL40 KLHL41 KLHL42 KLHL5 KLHL6 KLHL7 KLHL8 KLHL9 KMT2A KMT2B KMT2C KMT2D LITAF LLGL1 LNX1 LONRF1 LONRF2 LONRF3 LRR1 LRRC41 LRSAM1 LRWD1 LTN1 LYST LZTR1 MAP3K1 MAPKBP1 MARCHF1 MARCHF10 MARCHF11 MARCHF2 MARCHF3 MARCHF4 MARCHF5 MARCHF6 MARCHF7 MARCHF8 MARCHF9 MDM2 MDM4 MED16 MED8 MGRN1 MIB1 MIB2 MID1 MID2 MIOS MKRN1 MLST8 MNAT1 MPP7 MSL2 MTF2 MUL1 MYCBP2 MYLIP MYNN NACC1 NACC2 NAE1 NARF NBEAL1 NBEAL2 NEDD1 NEDD4 NEDD4L NEDD8 NEURL1B NEURL2 NEURL3 NFX1 NHLRC1 NLE1 NOL10 NOSIP NSD1 NSD2 NSD3 NSMAF NSMCE1 NSMCE2 NUP37 NUP43 NUP62 NWD1 ODAD2 OSTM1 PAAF1 PAF1 PAFAH1B1 PAK1IP1 PAM PAM16 PATZ1 PCGF1 PCGF2 PCGF3 PDLIM2 PDZRN3 PDZRN4 PEDS1 PELI1 PELI2 PELI3 PEX10 PEX12 PEX2 PEX7 PHF1 PHF10 PHF14 PHF2 PHF21A PHF8 PHIP PHRF1 PIK3R4 PJA1 PJA2 PLAA PLRG1 PML POC1A POC1B PPARA PPARG PPIL2 PPP2R2A PPP2R2B PPP2R2C PPP2R2D PPWD1 PREB PRKN PRPF19 PRPF4 PWP1 PWP2 RAB40A RAB40AL RAB40B RAB40C RABGEF1 RACK1 RAD18 RAE1 RAG1 RANBP2 RASD2 RBBP4 RBBP5 RBBP6 RBBP7 RBCK1 RBX1 RC3H1 RC3H2 RCBTB1 RCBTB2 RCHY1 REN RFFL RFPL4A RFPL4B RFWD3 RHOBTB1 RHOBTB2 RHOBTB3 RICTOR RING1 RLIM RMND5A RNF10 RNF103 RNF11 RNF111 RNF113A RNF113B RNF114 RNF115 RNF121 RNF122 RNF123 RNF125 RNF126 RNF128 RNF13 RNF130 RNF133 RNF135 RNF138 RNF139 RNF14 RNF141 RNF144B RNF145 RNF146 RNF148 RNF150 RNF151 RNF152 RNF157 RNF166 RNF167 RNF168 RNF170 RNF175 RNF180 RNF181 RNF182 RNF185 RNF186 RNF19A RNF19B RNF2 RNF20 RNF208 RNF212 RNF213 RNF215 RNF216 RNF217 RNF220 RNF222 RNF24 RNF25 RNF26 RNF31 RNF32 RNF34 RNF38 RNF39 RNF4 RNF40 RNF41 RNF43 RNF44 RNF5 RNF6 RNF7 RNF8 RNFT1 RNFT2 RPTOR RRP9 RSPRY1 RWDD3 SAG SART1 SCAF11 SCAP SEC13 SEC31A SEC31B SEH1L SETMAR SH3RF1 SH3RF2 SH3RF3 SHKBP1 SHPRH SIAH1 SIAH2 SKIC8 SKP1 SKP2 SMU1 SMURF1 SMURF2 SNRNP40 SNURF SOCS1 SOCS2 SOCS3 SOCS4 SOCS5 SOCS6 SOCS7 SPAG16 SPOP SPOPL SPSB1 SPSB2 SPSB4 SSR3 STC1 STRAP STRN STRN3 STRN4 STUB1 STXBP5 STXBP5L SYVN1 TAF3 TAF5 TAF5L TBC1D31 TBL1X TBL1XR1 TBL1Y TBL2 TBL3 TEP1 THOC3 THOC6 TLE1 TLE2 TLE3 TLE4 TLE6 TMEM129 TMEM183A TMF1 TNFAIP1 TOPORS TRAF2 TRAF3 TRAF3IP2 TRAF4 TRAF5 TRAF6 TRAF7 TRAIP TRIM10 TRIM11 TRIM13 TRIM15 TRIM16 TRIM17 TRIM2 TRIM21 TRIM22 TRIM23 TRIM24 TRIM25 TRIM26 TRIM27 TRIM28 TRIM3 TRIM31 TRIM32 TRIM33 TRIM34 TRIM35 TRIM36 TRIM37 TRIM38 TRIM39 TRIM4 TRIM40 TRIM41 TRIM43 TRIM45 TRIM46 TRIM47 TRIM48 TRIM5 TRIM50 TRIM51 TRIM52 TRIM54 TRIM55 TRIM56 TRIM59 TRIM6 TRIM60 TRIM61 TRIM62 TRIM63 TRIM65 TRIM66 TRIM68 TRIM69 TRIM7 TRIM71 TRIM72 TRIM73 TRIM74 TRIM8 TRIM9 TRIP12 TRPC4AP TSG101 TTC3 UBA1 UBA2 UBA3 UBA5 UBA6 UBA7 UBE2A UBE2B UBE2C UBE2D1 UBE2D2 UBE2D3 UBE2D4 UBE2E1 UBE2E2 UBE2E3 UBE2F UBE2G1 UBE2G2 UBE2H UBE2I UBE2J1 UBE2J2 UBE2K UBE2L3 UBE2L6 UBE2M UBE2N UBE2NL UBE2O UBE2Q1 UBE2Q2 UBE2R2 UBE2S UBE2T UBE2U UBE2V1 UBE2V2 UBE2W UBE2Z UBE3A UBE3B UBE3C UBE3D UBE4A UBE4B UBOX5 UBR1 UBR2 UBR3 UBR4 UBR5 UBR7 UFC1 UFL1 UHRF1 UHRF2 UPF1 UTP15 UTP18 VHL VPS18 VPS41 WDFY1 WDFY2 WDFY3 WDFY4 WDHD1 WDR1 WDR11 WDR12 WDR13 WDR17 WDR18 WDR20 WDR24 WDR25 WDR26 WDR27 WDR3 WDR31 WDR33 WDR36 WDR37 WDR38 WDR4 WDR41 WDR43 WDR44 WDR45 WDR45B WDR47 WDR48 WDR49 WDR5 WDR53 WDR54 WDR55 WDR59 WDR5B WDR6 WDR62 WDR64 WDR7 WDR70 WDR72 WDR74 WDR75 WDR76 WDR77 WDR81 WDR82 WDR83 WDR86 WDR87 WDR88 WDR89 WDR90 WDR91 WDR97 WDSUB1 WDTC1 WIPI2 WRAP53 WRAP73 WSB1 WSB2 WWP1 WWP2 XIAP ZBTB1 ZBTB10 ZBTB11 ZBTB14 ZBTB16 ZBTB17 ZBTB18 ZBTB2 ZBTB20 ZBTB21 ZBTB22 ZBTB24 ZBTB25 ZBTB3 ZBTB33 ZBTB34 ZBTB35 ZBTB37 ZBTB38 ZBTB39 ZBTB4 ZBTB40 ZBTB41 ZBTB42 ZBTB43 ZBTB44 ZBTB45 ZBTB46 ZBTB47 ZBTB48 ZBTB49 ZBTB5 ZBTB6 ZBTB7A ZBTB7B ZBTB7C ZBTB8A ZBTB8B ZBTB9 ZC3HC1 ZFP91 ZMIZ1 ZMIZ2 ZNF106 ZNF230 ZNF474 ZNRF1 ZNRF2 ZNRF3 ZNRF4 ZSWIM2

Column: pone.0250239.s001.xlsx-deubiquitination_enzyme_genes-Gene
Genes (94): ALG13 ATXN3 ATXN3L BAP1 BRCC3 COPS5 COPS6 CYLD EIF3F EIF3H JOSD1 JOSD2 MINDY1 MINDY2 MINDY3 MINDY4 MPND MYSM1 OTUB1 OTUB2 OTUD1 OTUD3 OTUD4 OTUD5 OTUD6A OTUD6B OTUD7A OTUD7B PAN2 PARP11 PRPF8 PSMD14 PSMD7 STAMBP STAMBPL1 TNFAIP3 UCHL1 UCHL3 UCHL5 USP1 USP10 USP11 USP12 USP13 USP14 USP15 USP16 USP17L2 USP18 USP19 USP2 USP20 USP21 USP22 USP24 USP25 USP26 USP27X USP28 USP29 USP3 USP30 USP31 USP32 USP33 USP34 USP35 USP36 USP37 USP38 USP39 USP4 USP40 USP42 USP43 USP44 USP45 USP46 USP47 USP48 USP49 USP5 USP50 USP51 USP53 USP54 USP6 USP7 USP8 USP9X USP9Y VCPIP1 YOD1 ZRANB1
